Gene lists read by software from the paper's tables and supplementary files (Rummagene). Names were converted to human gene symbols, whatever the organism studied; row order is not kept.

Genes (84): ACTC1 ACTN2 ADAM19 AFG3L2 ANKRD1 ARID1A BMPR1A BZW2 CDC42EP3 CMC2 CMYA5 CSRP3 DAPK3 FABP3 FGFR1 FILIP1 FLNC FNDC9 FOS FOXP1 FSD2 GADD45A GATA6 GPAT3 H2AC21 H4C9 HSPB7 IRF2BP2 IRF2BPL JOSD2 JPH1 JPH2 KIF13A KLF9 LDB3 LMO7 LMOD2 LRRFIP1 MAT2A MICAL3 MTHFR MXRA7 MYL12A MYL3 MYL4 MYLK3 NAV1 NKX2-5 NUAK1 OPTC PALM2AKAP2 PFDN1 PGM1 PLN POPDC2 PRKAR1A PYGB RAPGEF2 RBM20 RBM24 RND3 ROR1 SAMD4A SCHIP1 SH3BGR SLC20A2 SLC38A1 SLMAP SMYD1 SORBS2 SRL ST6GAL1 STK39 STOM SYNPO2L TNNC1 TNNT2 TRAK1 TRIM55 TTN TXNIP WIPI1 XIRP1 ZFAND5
Column: 41467_2022_29733_MOESM4_ESM.xlsx-ERRg_SE_peaks-Nearest_Ensembl; 41467_2022_29733_MOESM4_ESM.xlsx-ERRg_SE_peaks-Gene_Name
Caption: intersected our hiPSC-CM ERRγ ChIP-seq dataset with the results of a published Mediator complex **1**  Supplementary Data 1

Genes (2394): A1CF A2ML1 A4GALT AASS ABAT ABCA4 ABCA7 ABCB4 ABCC12 ABCC4 ABCC5 ABCF3 ABHD12 ABHD13 ABHD17C ABLIM1 ABR ABRACL ABTB2 ACACB ACAD10 ACCSL ACER3 ACKR3 ACOXL ACP3 ACSL3 ACSL4 ACSS2 ACTL7B ACTL8 ACTN2 ACTR2 ACTR3B ACVR1B ACVR2A ADAM17 ADAM19 ADAM23 ADAM28 ADAM7 ADAM9 ADAMTS1 ADAMTS14 ADAMTS15 ADAMTS3 ADAMTS8 ADAMTS9 ADAMTSL1 ADAMTSL4 ADAR ADCK1 ADCY5 ADD3 ADGRA3 ADGRB2 ADGRL2 ADGRL4 ADH5 ADK ADO ADRA1D ADRB1 ADTRP AFF1 AFF2 AFF3 AGAP1 AGGF1 AGL AGO2 AGPAT4 AGR3 AGRP AHCYL1 AHR AK2 AKAP13 AKAP5 AKAP6 AKAP8L AKAP9 AKIRIN1 AKR1B1 AKR1B15 AKR1E2 ALDH1B1 ALDH8A1 ALOX5AP ALPL ALX4 AMER1 AMER3 AMIGO1 AMN AMZ1 ANAPC4 ANGPTL2 ANGPTL3 ANK1 ANK2 ANK3 ANKDD1B ANKH ANKMY2 ANKRD1 ANKRD18B ANKRD2 ANKRD29 ANKRD30A ANKRD33B ANKRD55 ANKRD6 ANKRD7 ANKS1A ANKS1B ANO5 ANXA1 ANXA3 AOAH AOPEP AP1S2 APBA1 APC APELA APEX1 APOBEC4 APP AQP10 AR ARAP2 ARAP3 ARF1 ARG2 ARHGAP12 ARHGAP18 ARHGAP19 ARHGAP24 ARHGAP29 ARHGAP6 ARHGDIB ARHGEF10L ARHGEF16 ARHGEF3 ARHGEF7 ARID1A ARID1B ARIH1 ARK2C ARL13A ARL14EP ARL4A ARL5A ARL6IP1 ARMCX5-GPRASP2 ARMH4 ARRDC3 ARSL AS3MT ASAP1 ASAP2 ASB1 ASB12 ASB5 ASB7 ASH2L ASIP ASPG ASPHD2 ASS1 ASTN1 ASXL3 ATF1 ATF7IP2 ATG4A ATG7 ATOH7 ATP13A3 ATP13A5 ATP1A1 ATP1B1 ATP2A2 ATP2B4 ATP2C1 ATP5F1A ATP5F1B ATP5F1C ATP5F1D ATP5MC1 ATP5MC3 ATP5MK ATP5PO ATP6V0E2 ATP6V1H ATP7B ATP8B1 ATXN7L1 AUH AURKA AUTS2 AVL9 B3GNT2 B4GALNT3 B4GALT3 B4GALT5 B4GALT6 BACE1 BACH2 BAG3 BAMBI BARD1 BAZ2A BAZ2B BBOX1 BBS1 BCAR3 BCAS2 BCHE BCL2 BCL2L13 BCL2L14 BCOR BEND3 BEND5 BEST3 BICD1 BIK BLNK BMAL2 BMF BMP8A BMPR1A BMPR1B BNIP5 BNIPL BRD3 BRINP1 BRINP3 BRWD3 BSCL2 BTBD16 BTRC C10orf105 C10orf67 C10orf71 C11orf87 C18orf21 C1D C1QL1 C1S C1orf115 C1orf116 C1orf162 C1orf198 C1orf21 C1orf87 C3orf80 C5orf15 C5orf46 C5orf58 C6orf118 C7 C7orf33 C8B C8orf88 C9orf57 C9orf72 CA10 CA14 CACNA2D1 CACNA2D2 CACNA2D3 CACNB2 CACNG5 CADM2 CADPS CADPS2 CALD1 CALHM4 CALML4 CALML6 CAMK1G CAMK2B CAMK2D CAMK2G CAMKMT CAMTA1 CAPN2 CAPN9 CAPS2 CAPZA3 CAPZB CARF CARM1 CARTPT CASZ1 CATSPERT CBLL2 CBX5 CC2D2A CCBE1 CCDC12 CCDC127 CCDC160 CCDC174 CCDC190 CCDC34 CCDC59 CCDC60 CCDC69 CCDC81 CCDC83 CCN4 CCNC CCNG1 CCNJL CCNL1 CCNY CCR9 CCSER1 CD160 CD47 CD59 CD8A CDC14C CDC50B CDCA7 CDCA7L CDH1 CDH11 CDH13 CDH17 CDH18 CDH2 CDH22 CDH4 CDH5 CDIN1 CDK14 CDK5R1 CDK6 CDKL2 CDKL4 CDKN2AIP CDKN2B CDYL CELF1 CENPF CERK CFAP126 CFAP20 CFAP20DC CFAP299 CFLAR CGA CGNL1 CHAC2 CHCHD6 CHD9 CHI3L2 CHID1 CHKA CHMP4B CHP1 CHPT1 CHRM2 CHRM4 CHRNA6 CHRNB3 CHST7 CHSY1 CILK1 CILP CIMAP3 CIPC CITED4 CKAP4 CLASP1 CLCN5 CLDN12 CLDN17 CLDN18 CLDN2 CLEC14A CLEC16A CLEC3B CLEC7A CLIC5 CLINT1 CLK3 CLPX CLSTN2 CMC2 CMKLR1 CMTM7 CMTR1 CMYA5 CNBP CNDP2 CNKSR3 CNNM3 CNOT9 CNR1 CNTN3 CNTN4 CNTN5 CNTN6 CNTNAP4 CNTNAP5 COL11A1 COL13A1 COL15A1 COL21A1 COL23A1 COL25A1 COL2A1 COL4A1 COL4A6 COL8A1 COLQ COMMD1 COPS3 COQ8A CORO6 COX10 COX20 COX5A COX7B2 COX7C CPEB2 CPLX1 CPLX2 CPN2 CPO CRADD CRB2 CRBN CRCP CREB5 CREBL2 CREG2 CREM CRIP3 CRIPTO CRISPLD2 CRTAP CRYGN CSF1 CSNK1A1 CSNK2A3 CSRP3 CSTPP1 CTBP2 CTDSP1 CTH CTNNA1 CTNNA2 CTNNA3 CTNNB1 CTNNBL1 CTNND1 CTNND2 CTR9 CTSO CTSS CTTNBP2 CUL1 CUL2 CUL4A CUX1 CWC27 CXorf38 CYB5B CYB5D2 CYB5R1 CYFIP2 CYP26B1 CYP2J2 CYP39A1 CYSTM1 CYTH1 DAAM1 DAB1 DAB2IP DACH1 DAGLA DAP DAPK1 DBX1 DCAF4L2 DCAF8L2 DCBLD2 DCC DCK DCLK2 DCN DCST2 DCX DDB2 DDI1 DDI2 DDO DDX10 DDX11 DDX18 DDX53 DDX60 DEK DENND1A DENND2A DENND3 DEPTOR DESI2 DGKG DGKI DHCR24 DHRS12 DHRS3 DHRS7B DHRS9 DHTKD1 DHX15 DICER1 DIP2B DIPK1A DIPK2A DIS3L2 DISC1 DIXDC1 DKK3 DLAT DLEU7 DLG2 DLG3 DLGAP1 DMAC2L DMD DMRTA2 DNAH12 DNAH14 DNAH9 DNAJB9 DNM1L DNMBP DNMT3A DNPEP DOCK1 DOCK2 DOCK7 DOCK9 DOK4 DOP1B DPF3 DPP10 DPP4 DPT DPY19L2 DPY19L4 DPYSL2 DPYSL3 DPYSL4 DSCAML1 DSP DTNA DUOX2 DUS3L DUSP1 DUSP10 DUSP12 DUSP5 DUSP6 DYNC1H1 DYNC1I1 DYNC1LI1 DYNLT3 DYRK1A DYSF EBF2 EBLN1 EBLN2 EBP EBPL ECHDC3 ECRG4 EDA EDNRA EEA1 EFNA5 EFR3B EGFR EHBP1 EHD4 EIF3A EIF3E EIF3H EIF3J EIF4EBP1 ELAPOR2 ELF2 ELF3 ELFN1 ELL3 ELMOD2 EMILIN2 EML4 EMP1 EMP2 EN2 ENG ENOX1 ENPP1 ENSA ENTPD6 EOGT EPAS1 EPC2 EPDR1 EPHA3 EPHA4 EPHA7 EPHB3 EPM2A EPM2AIP1 EPN3 EPS15L1 ERG ERLIN2 ERRFI1 ESCO1 ESRRG ETAA1 ETDA ETDC ETFBKMT ETNPPL ETV1 ETV6 EXOC6B F3 F7 FABP6 FAM107B FAM110A FAM110D FAM120AOS FAM133B FAM13C FAM161A FAM168A FAM171B FAM180A FAM184A FAM184B FAM20B FAM234A FAM3D FAM47B FAM50B FAM8A1 FANCB FAR1 FASTKD4 FAT1 FAT2 FBLN1 FBLN2 FBN2 FBP1 FBXL17 FBXL19 FBXO15 FBXO38 FBXO40 FBXO9 FCHSD2 FEM1C FERMT1 FERMT2 FGD4 FGD6 FGF12 FGF13 FGF18 FGF23 FGF9 FGFR2 FHAD1 FHIT FHL1 FHL2 FHOD3 FIGN FILIP1L FITM2 FLNB FLRT2 FLRT3 FLT1 FMN2 FMO3 FMOD FNBP1L FNDC3B FNDC9 FNIP2 FOSL2 FOXI1 FOXK2 FOXP1 FPGS FRAS1 FREM1 FRK FRMD1 FRMD3 FRMD4B FRY FSCB FSHB FSTL5 FTMT FTO FUBP3 FUNDC2 FUT9 FXN FXYD6 FZD1 FZD2 FZD4 GAB2 GAB3 GABPB2 GABRB3 GADD45A GADL1 GAL GALNT14 GALNT16 GALNT17 GALNT18 GALNT2 GAP43 GAPVD1 GARNL3 GAS1 GAS2 GAS6 GAS7 GASK1B GATA5 GATA6 GATB GBE1 GBX2 GCNT4 GCOM1 GDF10 GDF15 GDF6 GDI2 GEMIN6 GFRAL GGA2 GHR GIN1 GIPC2 GJA5 GJD4 GK5 GLCCI1 GLCE GLI3 GLIS1 GLIS2 GLRB GLRX GLTP GLUD1 GLYR1 GMCL1 GMFB GMPPA GMPR GNA12 GNAL GNAQ GNAT3 GNB4 GNPDA2 GNS GOLGB1 GOT1 GOT2 GPAT3 GPBP1 GPC1 GPD1L GPD2 GPR107 GPR137 GPR143 GPR31 GPR42 GPR63 GPR82 GPR88 GPX7 GRAMD1B GRB10 GRB14 GRB7 GREB1L GRHL2 GRHPR GRIA3 GRID1 GRID2 GRIK2 GRIN2A GRIN2B GRIP1 GRK4 GRM3 GRPEL2 GRXCR1 GSAP GSDME GSE1 GSK3B GSS GSTP1 GTF3C4 GUCA1C GUCY1A2 GXYLT1 GYPC GYS2 H3-5 H4C8 HABP4 HACE1 HACL2 HADHB HAND1 HAPLN1 HAPLN2 HAPSTR1 HAS2 HAS3 HAUS3 HCN1 HCN4 HCRTR2 HDAC11 HDAC9 HDDC2 HDGFL1 HES4 HEYL HIBCH HIGD1A HINT1 HIP1 HIPK1 HIPK2 HIPK3 HIRA HIVEP1 HIVEP2 HK1 HK2 HMBOX1 HMCN1 HMGB1 HMGB2 HMGB3 HMGCLL1 HNF4G HNMT HNRNPA1L2 HOMER1 HOXA1 HPCAL1 HPR HPS1 HPS4 HPSE HRH2 HS2ST1 HS3ST3A1 HS3ST5 HSD11B1 HSD17B4 HSD3B1 HSF2BP HSPA13 HSPA9 HSPB3 HSPB8 HSPBAP1 HSPG2 HTR1A HTR4 HTRA1 HTRA4 HYCC1 ICA1 ICE1 ICOS IDE IDH3A IDNK IER5 IFI44 IFT122 IFT74 IFT81 IGF1 IGFBP3 IGFL1 IGSF23 IKZF2 IL15 IL19 IL1R1 IL1RAP IL1RAPL1 IL2 IL20RA IL20RB IMPG2 INMT INPP4A INPP4B INPP5F INSM1 INSYN2A INSYN2B INTS10 INTS14 INTS4 IPCEF1 IPO5 IPO7 IPO8 IQCE IQCK IQGAP1 IQGAP2 IRF4 IRX1 ISLR ISYNA1 ITCH ITFG2 ITGA2 ITGA3 ITGA4 ITGA6 ITGAV ITGB5 ITPRID2 ITPRIP IVNS1ABP JADE1 JARID2 JMJD1C JPH1 JPH4 JRKL KALRN KANK1 KAT7 KATNIP KAZN KCMF1 KCNA5 KCNA7 KCNC2 KCNG3 KCNH5 KCNH7 KCNIP4 KCNJ12 KCNJ2 KCNJ3 KCNJ6 KCNJ8 KCNK3 KCNMB3 KCNN2 KCNN3 KCNQ1 KCNQ3 KCNRG KCNS3 KCNV1 KCTD12 KCTD16 KCTD20 KCTD21 KCTD3 KCTD9 KDM4B KDM4C KDR KIAA0040 KIAA0232 KIAA1217 KIAA1614 KIF13A KIF13B KIF16B KIF1B KIF21A KIF26A KIF3B KIF3C KIF4B KIF6 KLF2 KLF4 KLF6 KLF7 KLF9 KLHDC4 KLHL24 KLHL29 KLHL38 KLHL4 KLHL41 KLRG1 KMT5A KNG1 KNOP1 KRR1 KRT10 KRT14 KRT71 KRT74 KRT8 KTN1 L1TD1 LACTB LAMA1 LAMA2 LAMA3 LAMB1 LANCL3 LAPTM4A LAPTM4B LARGE1 LARGE2 LARP1 LARS1 LARS2 LASP1NB LAX1 LBH LBR LCLAT1 LCORL LDAH LDB3 LDHD LDLRAD4 LEF1 LEPR LEPROTL1 LGALS3 LGALSL LGI2 LGMN LGSN LHFPL2 LHFPL6 LHX9 LIAS LIFR LIMS1 LINGO1 LIX1 LMAN1 LMBR1 LMNA LMNB1 LMO1 LMO2 LMO3 LMO4 LMO7 LMOD2 LMOD3 LMTK2 LNPEP LOC102725191 LOC124906010 LOXL1 LPAR3 LPCAT3 LPL LPP LRAT LRATD2 LRBA LRCH4 LRFN5 LRIG2 LRMDA LRP1B LRPPRC LRRC32 LRRC4 LRRC41 LRRC4C LRRC51 LRRC52 LRRC55 LRRC70 LRRC8C LRRC8D LRRFIP1 LRRFIP2 LRRIQ3 LRRN1 LRRN2 LRRN3 LRRN4 LRRTM3 LRRTM4 LRSAM1 LRTM1 LTBP1 LTBP4 LUC7L2 LURAP1 LUZP1 LY96 LYAR LYPD6 LYPD6B LYPLA1 LYRM1 LYSMD2 LYZL1 MAB21L3 MACIR MACO1 MAD1L1 MAD2L1 MAMLD1 MAN1A1 MANBA MAOA MAP1B MAP3K4 MAP3K7 MAP4K4 MAPK13 MAPK4 MAPK8IP3 MAPKAPK2 MAPKAPK3 MAPRE3 MARCHF3 MARK1 MARK2 MAST2 MAST4 MAT2B MATN2 MB MBL2 MBLAC1 MBOAT1 MC4R MCAM MCC MCCC2 MCF2L MCFD2 MCPH1 MCUR1 MDFI MDFIC MDGA1 MDH1 MDM4 ME1 ME3 MECOM MED17 MED25 MED7 MED9 MEF2A MEF2C MEF2D MEIS2 MEMO1 MET METAP1D METTL14 METTL4 MFN2 MGARP MGAT5 MGST3 MICAL2 MICAL3 MICU2 MID1 MIDEAS MINAR1 MINDY2 MINDY4 MIS18A MISFA MITF MLANA MLLT10 MMADHC MMD MMP16 MMUT MN1 MOCS1 MORN3 MPDZ MPLKIP MPPED2 MPV17L2 MRAP2 MREG MRGPRX2 MRPL1 MRPL21 MRPL35 MRPL4 MRPL46 MRPL58 MRPS22 MRPS30 MRTFB MS4A6A MSANTD1 MSANTD4 MSI1 MSR1 MSRB2 MSTN MT1HL1 MT1X MTARC1 MTCL1 MTDH MTERF1 MTHFD1L MTHFD2L MTHFR MTIF3 MTMR3 MTPN MTR MTRF1L MTRR MTUS1 MTUS2 MTX2 MUL1 MYBPC3 MYCBPAP MYH10 MYH7 MYH9 MYL2 MYL7 MYLIP MYLK3 MYLK4 MYO15B MYO18A MYO18B MYO1B MYO3B MYOC MYOCD MYOM1 MYORG MYOZ2 MYRIP NAA11 NAALADL2 NAB1 NAF1 NALF2 NAP1L1 NARS2 NAV1 NAV2 NAXD NBAS NBEA NCAPG2 NCEH1 NCK2 NCKAP5L NCOA3 NCOA4 NCOA6 NCOR2 NCR2 NCS1 NDFIP1 NDRG3 NDUFA10 NDUFA5 NDUFA9 NDUFAF4 NDUFB11 NDUFB3 NDUFB4 NDUFB9 NDUFS2 NDUFS4 NDUFS7 NDUFV1 NEB NEBL NEDD4L NEDD9 NEGR1 NEIL3 NEK7 NELL2 NEMP2 NFATC3 NFE2 NFE2L2 NFIB NFKB2 NFKBIZ NFRKB NFYB NHLRC2 NHSL1 NHSL3 NID1 NIPSNAP3B NIT2 NKAIN3 NKX2-6 NLGN3 NLN NME5 NMNAT2 NMNAT3 NMT1 NMT2 NMUR2 NOD1 NOL11 NOL4L NOP16 NOVA1 NOX3 NOX4 NPAS1 NPPB NR0B2 NR3C2 NR5A2 NRAP NRG1 NRG2 NRP1 NRP2 NRSN1 NRTN NRXN1 NRXN3 NSD2 NSG1 NSMCE2 NSRP1 NSUN4 NT5DC3 NT5M NTAQ1 NTM NTMT2 NTN1 NTN4 NTRK3 NUAK1 NUBP1 NUBPL NUCB1 NUDT3 NUF2 NUMB NUP210 NXPH2 OBI1 OCA2 OGDH OIT3 OLFM4 OLFML2A OLFML3 OPA1 OPA3 OPCML OR1D5 OR2C1 OR2S2 OR56B1 OR5K2 OR5M3 OR6N2 OS9 OSBPL1A OSBPL3 OSBPL7 OSBPL8 OSBPL9 OSTF1 OSTM1 OTOGL OTOS OVCH1 P2RX1 P2RY1 P2RY2 P3H2 PACRG PACSIN1 PACSIN2 PAFAH1B2 PAG1 PALLD PALM2AKAP2 PANX1 PAPPA PAPPA2 PAPSS2 PAQR5 PAQR8 PARD3B PARP12 PARVB PATL1 PAX1 PAXIP1 PBX1 PCARE PCBD1 PCCB PCDH1 PCDH15 PCDH17 PCDH19 PCDH7 PCDH9 PCNP PCNX1 PCSK2 PCSK4 PCSK6 PDE11A PDE1A PDE1C PDE3A PDE4D PDE6D PDGFB PDGFC PDGFD PDHA2 PDLIM1 PDLIM3 PDLIM5 PDP1 PDZD2 PDZRN3 PEAK1 PELI2 PELO PEMT PEX7 PFKM PFN2 PGBD4 PGBD5 PGM1 PGM3 PGR PGRMC2 PHACTR1 PHACTR2 PHF6 PHF8 PHIP PHLDB2 PHLPP1 PHTF2 PHYHIPL PIGM PIM1 PIP4K2A PIP5K1B PITPNB PJA1 PKD1L2 PKDCC PKIG PKNOX1 PKP2 PKP4 PLA2G6 PLAAT1 PLAC1 PLAC8L1 PLB1 PLCB4 PLCL1 PLCXD2 PLD1 PLD5 PLD6 PLEKHA2 PLEKHB2 PLEKHG1 PLEKHG5 PLEKHG6 PLIN3 PLN PLOD2 PLPP7 PLS3 PLXDC1 PLXDC2 PLXNA1 PLXNA2 PLXNA4 PMAIP1 PMEPA1 PMM1 PMP22 PNKD PNPLA4 PNRC1 POLD3 POLR1D POLR3B POP5 POPDC2 PPARGC1A PPARGC1B PPCDC PPEF2 PPFIBP1 PPIC PPIF PPM1H PPP1R12B PPP1R14D PPP1R16B PPP1R1C PPP1R21 PPP1R36 PPP1R3A PPP1R3C PPP1R3E PPP2CA PPP2R1B PPP2R5E PPP4R1 PPP6R3 PRC1 PRCP PRDM10 PRELID2 PREP PREPL PREX1 PRF1 PRG4 PRICKLE3 PRKAG2 PRKAR2A PRKCE PRKCH PRKD1 PRMT7 PROX1 PRP4K PRPS1L1 PRPSAP2 PRR15 PRR5 PRRG1 PRRT1B PRSS35 PRSS48 PRTG PRUNE2 PSAP PSD3 PSMG1 PSMG4 PSTPIP2 PTDSS1 PTDSS2 PTH1R PTK2 PTK2B PTN PTP4A2 PTPN13 PTPN21 PTPN3 PTPRG PTPRH PTPRM PTPRO PTPRR PTTG1IP PTTG2 PWWP3B PXDC1 PXDN PXDNL PXN PYDC2 PYGL PYY QPCT QSOX1 R3HDM2 RAB11FIP4 RAB12 RAB17 RAB2A RAB35 RAB3A RAB3IP RABGAP1L RABGGTB RACGAP1 RAD23B RAD54L RAF1 RAG1 RAG2 RAI14 RALBP1 RALGAPB RALGDS RALYL RAMP1 RAP1A RAP1GAP2 RAP2B RAPGEF2 RASAL2 RASEF RASGRP1 RASGRP3 RASL11B RASSF10 RASSF5 RBBP5 RBBP6 RBFOX2 RBM19 RBM20 RBM28 RBM39 RBM44 RBMS1 RBMS3 RBMXL2 RBP1 RCAN1 RCAN2 RCBTB1 RCSD1 RDH10 RDH12 RDX REC114 REEP5 REG1B REG4 RELL1 RELT RERE RESF1 RET RETREG1 REV1 RFESD RFPL4B RFX3 RGMA RGS3 RGS5 RHBDD1 RIMS3 RIN2 RIT2 RLIG1 RLIM RMDN1 RMDN2 RMI2 RMP64 RND3 RNF121 RNF125 RNF130 RNF144A RNF150 RNF19A RNF208 RNF217 RNF38 RNLS RNPEP RNPEPL1 ROBO1 ROBO2 ROR1 RPA3 RPE RPF2 RPGRIP1 RPL15 RPL21 RPL29 RPL37A RPLP2 RPP25 RPP30 RPRD1B RPS27 RPS29 RPS6KA2 RPS6KA3 RPS6KA5 RPS6KC1 RRAGD RRAS2 RREB1 RS1 RSBN1 RSPH3 RSPO4 RSU1 RTL8C RTN4 RUNX1 RUNX1T1 RXFP2 RYR2 RYR3 S100A2 S100A6 S100Z S1PR3 SACK1B SACK1F SACK1G SAMD4A SAMHD1 SASH1 SATB2 SAV1 SAXO1 SC5D SCAF11 SCAF8 SCAND1 SCAP SCARB1 SCD SCD5 SCG2 SCGB3A2 SCN10A SCN3B SCN7A SCN8A SCRN3 SCUBE3 SDCBP SDK1 SEC24D SEC63 SELENOP SEMA3C SEMA3D SEMA3G SEMA4B SEMA5B SEMA6D SENP8 SEPSECS SEPTIN10 SEPTIN2 SEPTIN4 SEPTIN9 SERGEF SERINC5 SERP2 SERPINB1 SERPINE1 SETBP1 SETX SFRP1 SFRP2 SFRP5 SFT2D3 SFXN5 SGCD SGK3 SGMS1 SGPP2 SH2B1 SH3BGRL SH3BP4 SH3BP5L SH3GL1 SH3GL2 SH3KBP1 SH3PXD2A SHB SHBG SHF SHH SHISA6 SHISAL1 SHTN1 SIAE SIAH3 SIGMAR1 SIPA1L1 SIPA1L2 SIPA1L3 SIRAL2 SIX2 SKAP1 SLC10A2 SLC13A1 SLC13A3 SLC14A1 SLC14A2 SLC15A3 SLC16A7 SLC17A3 SLC19A2 SLC1A2 SLC1A3 SLC1A4 SLC20A1 SLC22A15 SLC22A16 SLC22A8 SLC25A1 SLC25A12 SLC25A19 SLC25A30 SLC25A37 SLC25A38 SLC25A4 SLC25A45 SLC25A51 SLC26A5 SLC26A7 SLC28A3 SLC2A12 SLC2A2 SLC30A10 SLC30A3 SLC30A6 SLC31A1 SLC31A2 SLC32A1 SLC35D4 SLC35F4 SLC35F5 SLC35F6 SLC37A3 SLC38A11 SLC39A10 SLC39A14 SLC39A5 SLC39A8 SLC40A1 SLC41A2 SLC45A2 SLC45A4 SLC4A3 SLC4A4 SLC4A8 SLC5A1 SLC5A10 SLC6A1 SLC6A15 SLC7A1 SLC7A2 SLC8A1 SLC9C2 SLCO1A2 SLCO3A1 SLCO4C1 SLCO5A1 SLF2 SLIT1 SLIT2 SLIT3 SLITRK2 SLMAP SMAD2 SMAD3 SMAD6 SMARCA1 SMARCA2 SMARCA5 SMARCAD1 SMCO1 SMIM14 SMIM23 SMIM3 SMPX SMS SMYD1 SMYD3 SNCAIP SNRPN SNTA1 SNTG1 SNTN SNX16 SNX19 SNX22 SNX9 SOCS2 SORBS1 SORBS2 SORCS1 SORD SOWAHC SOX14 SOX6 SP3 SP5 SPAG17 SPATA12 SPATA9 SPC24 SPDEF SPEF2 SPHK1 SPHKAP SPIDR SPINT2 SPMIP2 SPOCK2 SPOCK3 SPON1 SPOP SPPL2A SPPL3 SPRED1 SPRING1 SPRY2 SPSB4 SPTB SPTBN1 SRL SRP14 SRPK2 SRRD SRSF8 SS18 SSBP3 SSH1 SSH2 SSPN SSR3 SST SSTR4 ST14 ST18 ST3GAL1 ST3GAL2 ST3GAL4 ST6GAL1 ST6GAL2 ST6GALNAC1 ST6GALNAC2 ST6GALNAC3 ST7 STAB2 STAC3 STAM2 STAR STARD13 STARD4 STAT1 STAT4 STAU2 STC1 STIM2 STK31 STK39 STK4 STN1 STOM STOX2 STPG2 STRA8 STRIT1 STRN STX12 STX3 STXBP6 SUDS3 SUGP1 SULF1 SULF2 SULT1B1 SUN1 SUN5 SUSD2 SVEP1 SVIL SVOP SVOPL SYBU SYCN SYN3 SYNDIG1 SYNE1 SYNGR2 SYNJ2 SYNPO2L SYTL3 SZRD1 TAB2 TAC1 TACC2 TAF5L TAF8 TANC1 TANK TAPT1 TARS1 TARS2 TAS2R16 TAX1BP1 TBC1D1 TBC1D22A TBC1D8 TBC1D9 TBL1XR1 TBX19 TBX3 TBX5 TCEA1 TCF21 TCF4 TCIM TDRD15 TEAD1 TEC TECRL TEF TENM4 TENT5A TES TESC TET1 TET3 TEX51 TFAM TFAP2D TFCP2L1 TFDP2 TGFBR1 TGIF2 TGM2 THBS1 THEM4 THOC1 THOC5 THOP1 THRB THSD1 THSD4 THSD7B TIAM2 TIGD1 TIMM10B TIMM50 TIMM8A TINAG TJP2 TLCD4 TLCD5 TLE3 TLNRD1 TLR3 TMC7 TMCC3 TMCO4 TMCO5A TMEM100 TMEM106C TMEM117 TMEM131 TMEM131L TMEM154 TMEM163 TMEM170A TMEM170B TMEM171 TMEM176B TMEM178A TMEM215 TMEM217 TMEM222 TMEM225B TMEM229A TMEM242 TMEM252 TMEM41A TMEM41B TMEM45A TMEM72 TMEM9 TMIGD1 TMPRSS13 TMPRSS7 TMTC1 TMTC2 TMTC3 TMTC4 TNFAIP8 TNFRSF19 TNFSF13B TNIK TNIP1 TNNC1 TNNI1 TNNI3 TNRC6B TNS1 TOB1 TOGARAM1 TOM1 TOM1L1 TOM1L2 TOMM40 TOMM70 TOP1 TOR3A TOX3 TP53BP1 TP53I11 TP53I3 TP53INP2 TP63 TPD52 TPGS1 TPGS2 TPH2 TPK1 TPM1 TPM4 TPRA1 TPRG1 TRABD2B TRAF1 TRAK1 TRAP1 TRAPPC13 TRDN TRIB1 TRIB2 TRIM2 TRIM71 TRIM8 TRIM9 TRIML1 TRIML2 TRIP12 TRMT11 TRMU TRNAU1AP TRPC3 TRPC4 TRPC5OS TRPC7 TRPM3 TRPS1 TRUB2 TSC22D3 TSEN15 TSEN2 TSN TSPAN11 TSPAN13 TSPAN18 TSPAN9 TSTD1 TSTD2 TTC28 TTC39B TTC39C TTLL11 TTLL5 TTN TUBA1C TUBG1 TUT7 TWF1 TXNRD3 TYR TYW1B TYW2 UACA UBB UBE2E1 UBE2NL UBE2QL1 UBE2V1 UBE3B UBOX5 UBP1 UBQLN4 UBR2 UBR3 UBTD2 UCK2 UFM1 UGT2A1 UGT2B10 UGT8 ULK1 ULK4 UNC13D UNC5B UNC5C UNC5D UQCC6 UROD USP2 USP25 USP31 USP46 USP54 USP9X UTP23 UTRN UXS1 VAPA VAPB VAT1L VCAN VCL VEGFA VEGFC VGLL2 VILL VIPR1 VLDLR VN1R5 VPS13D VPS35L VPS37A VPS37B VSTM2L VTI1A VTN VWA5A VWA5B1 WAC WASF1 WDFY2 WDPCP WDR1 WDR13 WDR20 WDR38 WDR45B WDR47 WDR70 WEE1 WFDC3 WIPI1 WNK1 WNT2B WNT5B WRNIP1 WT1 WWC1 WWOX WWP2 XCL1 XIRP2 XPO6 XPO7 XPR1 XRCC2 XRCC3 XRN2 XYLT2 YAP1 YPEL5 YWHAB YWHAQ ZAR1 ZBBX ZBED1 ZBED5 ZBTB10 ZBTB16 ZBTB20 ZBTB40 ZBTB43 ZC3H8 ZCCHC7 ZDHHC19 ZDHHC22 ZFAND5 ZFAT ZFHX3 ZFP64 ZFPM1 ZFYVE27 ZHX2 ZIC3 ZMAT3 ZMIZ1 ZMIZ2 ZNF141 ZNF148 ZNF195 ZNF219 ZNF226 ZNF236 ZNF253 ZNF254 ZNF302 ZNF32 ZNF331 ZNF366 ZNF385B ZNF385D ZNF396 ZNF414 ZNF431 ZNF493 ZNF516 ZNF527 ZNF536 ZNF552 ZNF555 ZNF557 ZNF579 ZNF596 ZNF608 ZNF609 ZNF610 ZNF629 ZNF648 ZNF652 ZNF696 ZNF700 ZNF704 ZNF713 ZNF764 ZNF814 ZNF91 ZNRF1 ZNRF2 ZPBP ZPLD1 ZZEF1 ZZZ3
Column: 41467_2022_29733_MOESM5_ESM.xlsx-ERRg_GATA4_peaks-Unnamed_13
Caption: classical ERR targets involved in metabolism and mitochondrial function (Fig. 5a and Supplementary Data **2**)  Supplementary Data 2

Paper: PMC9008061 (part 1 of 2)
